Gene lists read by software from the paper's tables and supplementary files (Rummagene). Names were converted to human gene symbols, whatever the organism studied; row order is not kept.

Genes (6): ANGPT1 BGLAP GDF2 IBSP PECAM1 SPP1
Column: 41419_2020_2279_MOESM1_ESM.docx-0-Gene
Caption: cells through reverse transcription (RT) reaction kit (RR047a, TAKARA, Japan). The products were diluted 5–**1**  Supplementary materials

Paper: PMC6989499
